Paper: PMC9221839
Source: Rummagene, which extracts columns of genes from supplementary tables. Genes are given as human symbols even where the study used another organism, and not in the table's order.

Column: Table_1.xlsx-Sheet1-Supplementary_Table_1_Primers_used_on_qRT-PCR_assays
Caption: as described (19). Primer sequences used to determine relative transcript abundance are listed in **Table S1**  Click here for additional data file
Genes (20): AHR, AHRR, CAMK2G, CYP1A1, CYP1B1, GAPDH, GLP1R, IL10, IL1B, MTA2, PRKACA, SLC2A6, SOD1, SREBF1, STAT3, STC2, TLR2, TLR4, TLR7, TNF

Column: Table_3.xlsx-Sheet1-Unnamed_9
Caption: to the regulation of cytokine production and inflammatory responses ( Supplementary Figure 1B ; **Supplementary Table 3**)  Click here for additional data file
Genes (135): ADAR, AHRR, ALDH1A3, ANKRD17, ARMC9, ARPC1A, ASAP2, BCL9L, BCOR, CASZ1, CAV1, CCNK, CDC42BPB, CDC42EP3, CDCP1, CEMIP, CHERP, CLSPN, CNTNAP1, CPM, CRMP1, CXCL6, CYP1B1, CYP24A1, DEPP1, DLG5, DLX2, DSP, DUSP4, EBPL, ECE1, EDC4, EEF1E1, ELF4, EVC, FAM167A, FOSL1, GATA6, GEMIN7, GNAO1, GPR68, HEG1, HELZ2, HIPK2, HPCAL1, HSPB1, ICAM1, ID1, IER3, IFIT3, IL1B, IL1RN, IL24, IL6, INHBA, ITPR3, JARID2, KANK1, KDM6B, KIAA1671, KMT2E, KRT17, KSR1, LDLR, LHFPL2, LPXN, MAL2, MBP, MDC1, MT-ND5, MX1, MX2, MYADM, MYD88, NCOA6, NDUFAF8, NPIPB13, NT5C2, NUP188, OAS1, OAS2, OAS3, OASL, PLBD2, PLPP4, POLR2A, POM121, POMP, PORCN, PSMA1, PTX3, RIGI, RIPOR3, RNF213, RUNX2, SAMD9, SAT1, SECTM1, SERPINB2, SERPINE1, SH3RF1, SIPA1L3, SLC18B1, SLC37A2, SLC41A1, SLC7A5, SMAD3, SPEN, SPTBN1, SRRM2, SSH1, STC2, SYNJ2, TERT, TFAP2A, TGIF1, THBS1, TIPARP, TMBIM4, TNC, TNFAIP3, TNFRSF10D, TNFRSF1B, TPSB2, TRIM14, TRRAP, UBAP2, UBR4, USP18, VEGFA, VIPR1, WNT7B, ZFP36L1, ZMIZ1, ZNFX1

Column: Table_3.xlsx-Sheet1-Unnamed_12
Caption: to the regulation of cytokine production and inflammatory responses ( Supplementary Figure 1B ; **Supplementary Table 3**)  Click here for additional data file
Genes (10): ADCY6, DAGLA, INAVA, KLF4, KLHL21, SFR1, SLCO4A1, SUN2, TGM2, TMEM200B

Column: Table_3.xlsx-Sheet1-Unnamed_15
Caption: to the regulation of cytokine production and inflammatory responses ( Supplementary Figure 1B ; **Supplementary Table 3**)  Click here for additional data file
Genes (48): ACTMAP, AHRR, ALDH1A3, AMD1, ANKRD1, ANKZF1, ARHGAP22, BNIP3, CCDC9B, CGAS, CYP1B1, DEPDC1, HILPDA, HMGCR, HOMER1, ID3, IL1A, IL6, INSIG1, JPH2, KIF20A, KIF3A, KRT17, KRT7, LFNG, LRRC61, MBP, MYL9, NDRG1, NXPE3, PDE7B, PMEPA1, RBM12, RHBDF2, RUNX2, SEMA7A, SLC26A2, SLC2A1, SLCO4A1, SPACA6, SPOCD1, STK26, TAGLN, TGM2, TIPARP, TNFRSF9, TXNIP, VIPR1

Column: Table_3.xlsx-Sheet1-Unnamed_18
Caption: to the regulation of cytokine production and inflammatory responses ( Supplementary Figure 1B ; **Supplementary Table 3**)  Click here for additional data file
Genes (1399): A4GALT, AANAT, ABCB9, ABCC4, ABCD3, ACBD5, ACO1, ACOD1, ACP2, ACSL5, ACTBL2, ACTN2, ACTR3B, ADAMTS1, ADAMTS12, ADAMTS15, ADAMTS5, ADAMTS9, ADAP1, ADAR, ADAT3, ADCY7, ADCYAP1, ADGRA3, ADGRE5, ADGRG1, ADM, ADORA1, ADPRH, ADPRS, ADRB2, ADRM1, AEN, AFG2B, AGPAT3, AK4, AKIRIN2, ALDH1B1, ALPK1, AMOTL1, AMPD3, ANGPT2, ANKRD1, ANKRD12, ANKRD28, ANKRD33B, ANKRD34A, ANO4, ANTXR2, ANXA2R, ANXA7, AP5B1, AP5Z1, APOBEC3F, APOBEC3G, APOL1, APOL2, APOL3, APOL4, APOL6, APPL2, AQP1, AR, ARAP2, ARB2A, ARF3, ARF6, ARHGAP17, ARHGAP18, ARHGAP31, ARHGAP42, ARHGDIB, ARHGEF26, ARID5A, ARID5B, ARL4C, ARL5B, ARMC9, ARPIN, ARRDC3, ARSI, ART3, ASB1, ASB13, ASB2, ASB9, ASF1A, ASPHD2, ATAD3B, ATF3, ATF5, ATG101, ATG4C, ATP13A3, ATP1B1, ATP2B1, ATP2B4, ATP6V1B2, ATP8B1, AZIN2, B2M, B3GALNT1, B4GALT1, B4GALT5, B4GAT1, BACH1, BAK1, BAMBI, BATF2, BATF3, BAZ1A, BAZ2B, BBC3, BBX, BCL2A1, BCL2L1, BCL3, BCL6, BDH1, BDNF, BEND3, BEST3, BHLHE40, BHLHE41, BICD1, BID, BIRC2, BIRC3, BLTP3A, BMAL2, BMP2, BMP4, BNIP3, BPGM, BST2, BTC, BTN2A1, BTN2A2, BTN3A1, BTN3A2, BTN3A3, C19orf12, C1QTNF1, C1R, C1RL, C1S, C1orf159, C1orf226, C20orf141, C20orf96, C21orf58, C21orf91, C2orf15, C3, C3AR1, C3orf18, C3orf38, C4A, C4B, C5orf15, C6orf132, C6orf62, CA13, CA3, CAB39, CACFD1, CACNA2D4, CADPS2, CALCOCO2, CALHM6, CALM3, CAMK2D, CAMKK2, CANT1, CARD10, CARD6, CARD8, CARHSP1, CASP1, CASP10, CASP4, CASP7, CASP8, CASZ1, CATSPER1, CBLN2, CBX8, CC2D2A, CCDC125, CCDC190, CCDC68, CCDC71L, CCDC80, CCL2, CCL20, CCL5, CCL7, CCL8, CCN2, CCNA1, CCND1, CCNL1, CD200, CD24, CD274, CD2AP, CD38, CD47, CD55, CD7, CD74, CD83, CDC25B, CDC42EP3, CDC42EP4, CDC42SE2, CDCP1, CDK15, CDK18, CDK20, CDKL5, CDKN1A, CDKN2B, CEACAM1, CEBPB, CEBPD, CEP250, CEP290, CEP89, CEP97, CERK, CFB, CFH, CFLAR, CGNL1, CH25H, CHCHD3, CHDH, CHIC2, CHN1, CHST10, CHST15, CIART, CIITA, CILK1, CIMAP1B, CIRSR, CISH, CKAP4, CLDN1, CLDN23, CLIC2, CLIP2, CLMB, CLMN, CLN8, CLSTN3, CMBL, CMPK2, CNDP2, CNIH3, CNOT12, CNTNAP2, COL27A1, COQ10B, COQ8B, CORO6, COXFA4L3, CPA4, CPEB2, CPNE8, CREB1, CREB3L2, CREG2, CRISPLD1, CROT, CRYBG1, CSF1, CSF1R, CSF2, CSF3, CSGALNACT1, CSRNP1, CSRNP2, CSRP1, CTDSP2, CTDSPL, CTSC, CTSK, CTSO, CTSS, CTTNBP2NL, CUL2, CUL4B, CX3CL1, CXCL1, CXCL10, CXCL11, CXCL16, CXCL2, CXCL3, CXCL5, CXCL6, CXCL8, CXCL9, CXCR4, CXXC4, CXorf38, CYLD, CYP1B1, CYP21A2, CYP24A1, CYP2J2, CYP2R1, CYRIA, DAAM1, DAGLB, DAPP1, DBP, DCAF16, DCBLD1, DCDC2, DCP1A, DCTN2, DDIT4, DDO, DDX23, DDX60, DDX60L, DEGS1, DENND2B, DENND2D, DENND5A, DEPDC1, DESI1, DEXI, DGKG, DGLUCY, DHX58, DIS3L, DKK1, DLX1, DMRTA1, DNAJA1, DNAJA2, DNAJC22, DNMBP, DNPEP, DOCK10, DPYD, DRAM1, DSTYK, DTX2, DTX3L, DUSP2, DUSP6, DYRK4, DZIP1, EBI3, ECPAS, EDNRA, EEIG2, EEPD1, EFCAB12, EFHD2, EFNA1, EFNA5, EFR3A, EGR1, EGR2, EHD1, EHHADH, EID3, EIF2AK2, EIF4A3, EIF5, ELF3, ELK4, ELL, ELMOD2, ELOVL1, ELOVL2, ELOVL7, ENDOD1, ENKUR, ENOX1, ENPP5, ENTREP3, EPB41L1, EPHA4, EPHB2, EPHB6, EPOP, EPSTI1, ERAP1, ERAP2, ERCC2, ERCC6, ERI1, ERRFI1, ETS2, ETV1, ETV6, ETV7, EVA1C, EVI2A, EVI2B, EXOC3L1, EYA3, FADS3, FAM111A, FAM167B, FAM171A1, FAM171B, FAM177A1, FAM185A, FAM20A, FAM217B, FAM227A, FAM241A, FAM32A, FAS, FASTKD5, FAXC, FAXDC2, FBXL20, FBXO31, FBXO32, FBXO43, FBXO6, FBXO7, FCGR2A, FEM1C, FERMT2, FEZ1, FGF1, FGF2, FGF22, FHL2, FIGN, FJX1, FKBP5, FLOT2, FLRT2, FLRT3, FMNL1, FNDC3A, FOLR1, FOSL1, FOSL2, FOXL2, FOXP1, FOXRED2, FOXS1, FRAT1, FST, FYN, FYTTD1, FZD1, FZD2, FZD5, FZD7, G0S2, GABARAPL1, GADD45A, GADD45B, GALNT5, GAN, GATA6, GBP1, GBP2, GBP3, GBP4, GBP5, GBP6, GCH1, GCLM, GDF15, GFOD1, GFPT2, GGCX, GIMAP2, GIPR, GLRB, GMCL1, GNB4, GNRH2, GOLM1, GPAM, GPAT3, GPATCH11, GPD2, GPER1, GPR108, GPR137C, GPR157, GPR37, GPR37L1, GPR68, GPR87, GPRASP2, GPRC5A, GPRC5B, GPRC5C, GPX3, GRAMD2B, GRIP2, GSAP, GSDMD, GSTK1, GTF2E2, GTPBP1, GUCD1, GYPC, HAPLN3, HDAC4, HDGF, HELZ2, HENMT1, HERC6, HES1, HFE, HHIP, HIF1A, HIVEP2, HK1, HK2, HKDC1, HLA-B, HLA-C, HLA-DMA, HLA-DMB, HLA-DOA, HLA-DOB, HLA-DPA1, HLA-DQA1, HLA-DQB1, HLA-DRA, HLA-DRB1, HLA-E, HLA-F, HLF, HLX, HNF4G, HOMER1, HOXA3, HR, HRH1, HS3ST3B1, HSBP1L1, HSH2D, HTR1D, HTRA1, ICAM1, ICOSLG, ID2, IDH1, IDO1, IER3, IFI16, IFI27, IFI30, IFI35, IFI44, IFI44L, IFI6, IFIH1, IFIT1, IFIT2, IFIT3, IFIT5, IFITM1, IFNAR1, IFNGR1, IFT57, IKBKE, IKZF2, IL11, IL12A, IL12RB1, IL15, IL15RA, IL18, IL18BP, IL18R1, IL1A, IL1B, IL1R1, IL22RA1, IL32, IL33, IL4I1, IL4R, IL6, IL6ST, IL7, IL7R, ILDR2, INAVA, INHBA, INSIG2, IQSEC1, IRAK2, IRF1, IRF2, IRF7, IRF8, IRF9, ISG15, ISG20, ISL1, ITGA2, ITGA6, ITPKB, ITPKC, IVD, JADE2, JAG1, JAK2, JCAD, JMJD6, JUN, JUNB, KARS1, KBTBD11, KCNJ15, KCNJ2, KCNS3, KCNT2, KCTD14, KCTD5, KDM7A, KDR, KDSR, KHNYN, KIAA0040, KIAA1217, KIF20A, KIF2A, KITLG, KLF10, KLF4, KLF5, KLF6, KLHDC7B, KLHL15, KLHL3, KLHL4, KPNA5, KRAS, KRT17, KRT39, KRT7, KRT80, KYAT3, KYNU, L3MBTL4, LACTB, LAMB3, LAMP3, LAP3, LBR, LDLR, LGALS3BP, LGALS9, LHFPL6, LIF, LIFR, LIMCH1, LIMK2, LIPH, LIPT1, LITAF, LMCD1, LMF2, LMO2, LMOD1, LONRF1, LONRF2, LRATD1, LRCH2, LRRC17, LRRC2, LRRC20, LRRC59, LRRC61, LRRC66, LSR, LSS, LTB, LTBR, LYL1, LYN, LYPD5, LYPD6, LYSMD2, MAF, MAFF, MAGI1, MAN1A1, MAP2, MAP2K3, MAP2K6, MAP3K14, MAP3K4, MAP3K8, MAPK8IP2, MARCKS, MARCKSL1, MAT2B, MAX, MB21D2, MBNL1, MBNL2, MCL1, MCTP1, MCUB, MDGA1, MECOM, MED15, MEFV, MELK, MEST, MET, METTL21A, MFSD12, MFSD2A, MGAT1, MICAL2, MICALL2, MICB, MITF, MKNK2, MKRN1, MLKL, MLLT11, MLLT3, MLPH, MMAA, MMP16, MMP25, MN1, MOB1A, MOB3C, MOK, MOSPD1, MOV10, MPZL1, MR1, MREG, MRGPRX3, MRPS24, MSC, MSL3, MSRB1, MTURN, MUC1, MVP, MX1, MX2, MYD88, MYO1B, MYO6, N4BP1, NAB1, NAGK, NAMPT, NANOS1, NAPA, NAPB, NBN, NCOA3, NCOA7, NECAP2, NECTIN2, NEDD9, NEFL, NEK6, NEURL3, NEXN, NFE2L2, NFE2L3, NFIA, NFKB1, NFKB2, NFKBIA, NFKBIZ, NINJ1, NIP7, NIPSNAP3A, NKX3-1, NLRC5, NLRP1, NLRP3, NMI, NMT2, NNMT, NOCT, NOD2, NOG, NOL4L, NOS1AP, NR2F1, NR2F2, NRCAM, NREP, NRG1, NRK, NRP1, NRP2, NT5DC2, NT5DC3, NUAK2, NUB1, NUDCD1, NUP62, OAS1, OAS2, OAS3, OASL, OBSL1, OGFR, OLR1, OMA1, OPTN, OR2I1, OSBPL7, OSGIN2, OTUD4, OXLD1, OXTR, P2RX7, P3H4, P4HA2, PABIR3, PALLD, PANX1, PARD3, PARP10, PARP12, PARP14, PARP3, PARP8, PARP9, PATL1, PBX1, PCDH17, PCDH7, PCDH9, PCED1A, PCGF5, PCYT1A, PCYT1B, PDCD1LG2, PDE1C, PDE5A, PDE7B, PDP1, PDP2, PDZD8, PDZK1IP1, PEG10, PFKFB4, PFKL, PGF, PGK1, PGRMC2, PHACTR1, PHC2, PHF10, PHF11, PI4K2A, PIK3AP1, PIK3C2B, PIK3CD, PIK3R3, PIM2, PIM3, PITPNB, PITX1, PIWIL2, PJA1, PKD1L2, PKIA, PLA2G12A, PLAAT4, PLAC8, PLAUR, PLCXD3, PLEKHA4, PLEKHF1, PLEKHS1, PLK2, PLK3, PLPP3, PLPP4, PLSCR1, PMAIP1, PMEPA1, PML, PNPLA3, PNRC1, POLR3D, POPDC1, POR, POU2F2, POU5F1, PPA1, PPARGC1A, PPFIBP1, PPIF, PPL, PPP1R11, PPP1R12A, PPP1R14C, PPP2R2A, PPP2R5B, PPP3CC, PPP4R2, PPP4R4, PRAG1, PRDM1, PRDM8, PRICKLE1, PRKAG2, PRKD2, PRPF3, PRRG1, PRRG4, PRRT2, PRSS23, PRSS35, PRXL2C, PSEN1, PSG5, PSMA6, PSMB10, PSMB8, PSMB9, PSME1, PSME2, PSTPIP2, PTAFR, PTCH1, PTGES, PTGS2, PTPN12, PTPN22, PTPRA, PTX3, PVR, PWWP2B, PXMP4, RAB26, RAB27A, RAB31, RAB3IL1, RAB3IP, RAB4A, RAB8B, RAD52, RAD9A, RALA, RALB, RARRES1, RASD2, RASGRP3, RASSF3, RASSF9, RBCK1, RBM47, RBMS1, RBMXL1, RCAN1, RDH10, REC8, RELA, RELB, RFLNA, RFLNB, RFTN1, RFX3, RFX5, RGL3, RGS17, RGS3, RGS4, RGS7BP, RHBDD1, RHBDF2, RHEBL1, RHOB, RHOBTB1, RHOBTB3, RIC8A, RIGI, RILP, RIMS2, RIN1, RIPK1, RIPK2, RMC1, RMDN3, RND3, RNF114, RNF115, RNF128, RNF144B, RNF149, RNF152, RNF19A, RNF19B, RNF213, RNF24, RNF43, RORB, RP2, RPS6KC1, RRAGC, RSAD2, RTKN2, RTL10, RTP4, RUBCN, S100A3, S1PR1, S1PR3, SAA1, SAA2, SAA4, SAMD11, SAMD13, SAMD4A, SAMD5, SAMD9, SAMD9L, SAMHD1, SAMTOR, SAP30L, SAT1, SATB1, SBNO2, SCARF1, SCML1, SCN9A, SCO1, SCUBE2, SCYL3, SDC1, SDC2, SDC4, SDE2, SDHAF3, SEC22B, SECTM1, SELPLG, SEMA3F, SEMA4B, SEPHS1, SEPHS2, SERPINA1, SERPINB2, SERPINB8, SERPINB9, SERPINE1, SERPINE2, SERPING1, SERTAD1, SERTAD4, SETBP1, SFT2D2, SFXN3, SGCB, SGK1, SGMS1, SGPP2, SGSH, SH3BGRL2, SH3GL1, SH3GLB1, SH3RF2, SHFL, SHISA5, SIRT4, SIX1, SIX4, SKP2, SLAMF8, SLC11A2, SLC12A7, SLC15A3, SLC15A4, SLC18B1, SLC22A4, SLC25A12, SLC25A22, SLC25A25, SLC25A27, SLC25A28, SLC25A37, SLC26A11, SLC26A2, SLC2A6, SLC30A7, SLC35F2, SLC35F3, SLC35F6, SLC39A14, SLC39A8, SLC40A1, SLC41A2, SLC43A1, SLC43A2, SLC71A2, SLC9A2, SLC9A7, SLC9A8, SLCO3A1, SLFN12, SLFN5, SMARCA2, SMG1, SMIM10, SMIM13, SMO, SMTNL1, SMURF1, SNTB2, SNX30, SNX6, SNX7, SOAT1, SOCS1, SOCS3, SOD2, SORBS2, SOX4, SOX9, SP100, SP110, SP140L, SP8, SPAG8, SPARC, SPART, SPATA2L, SPOCK1, SPRY2, SPRY4, SPSB1, SPTLC3, SQOR, SRGN, SSBP4, SSTR2, ST3GAL4, ST6GAL1, STARD4, STARD8, STAT1, STAT2, STAT3, STAT5A, STAT6, STC1, STEAP1, STEAP2, STEAP4, STING1, STK10, STK3, STMN3, STOM, STOML1, STX11, STX12, STXBP1, STXBP4, STXBP6, SUSD6, SV2A, SYNM, SYNPO, SYTL5, TACC2, TACSTD2, TAF8, TAP1, TAP2, TAPBP, TAPBPL, TBC1D1, TBC1D2, TBC1D30, TBC1D8, TBC1D9, TBKBP1, TBX19, TBX21, TCAF2, TCAIM, TCIM, TDRD1, TDRD7, TEAD4, TENM2, TENT5A, TENT5B, TENT5C, TESK2, TEX14, TEX29, TFG, TFPI, TGFB2, TGIF1, TGM2, THBD, THBS1, THBS2, THEM6, THNSL1, THSD1, TIA1, TICAM1, TIFA, TLCD2, TLE4, TLL1, TLNRD1, TLR2, TLR3, TLR4, TMBIM1, TMEM106A, TMEM109, TMEM117, TMEM132A, TMEM140, TMEM150A, TMEM156, TMEM170A, TMEM170B, TMEM171, TMEM192, TMEM217, TMEM41A, TMEM51, TMEM62, TMEM63A, TMEM63B, TMPRSS2, TMT1A, TMT1B, TMTC4, TMUB2, TMX1, TNC, TNF, TNFAIP1, TNFAIP2, TNFAIP3, TNFAIP6, TNFAIP8, TNFRSF10D, TNFRSF11B, TNFRSF14, TNFRSF19, TNFRSF1A, TNFRSF1B, TNFRSF21, TNFRSF8, TNFRSF9, TNFSF10, TNFSF13B, TNFSF14, TNIP1, TNIP3, TOP1, TOX2, TP53BP2, TPD52L1, TPM1, TRAF1, TRAF3IP2, TRAFD1, TRANK1, TRAPPC3, TRIB1, TRIB2, TRIM14, TRIM21, TRIM22, TRIM25, TRIM26, TRIM36, TRIM38, TRIM45, TRIM56, TRIM6, TRIM69, TRIP10, TRMT9B, TRPA1, TSEN2, TSKU, TSPAN12, TSPAN15, TSPYL4, TTC39B, TTC7B, TTLL6, TUBB2A, TUBB6, TUFT1, TXK, TXNIP, TYMP, UBA6, UBA7, UBASH3B, UBE2D3, UBE2E1, UBE2L6, UBE2Z, UFL1, UGDH, UGP2, UHMK1, UPK3B, USF1, USO1, USP15, USP18, USP25, USP33, USP42, USP43, UST, VCAM1, VCAN, VCPIP1, VDAC2, VDR, VEGFC, VGLL3, VNN1, VPS13C, VPS16, VPS54, VPS9D1, WARS1, WASHC4, WDR25, WDR41, WDR45, WDR86, WHR1, WNT10A, WNT5A, WNT7B, WTAP, XAF1, XBP1, XIAP, XIRP1, XPNPEP1, XPO6, XRN1, YPEL3, ZC3H12A, ZC3H12C, ZC3H3, ZC3HAV1, ZCCHC2, ZDHHC14, ZEB1, ZEB2, ZFP36, ZFP69B, ZFPM2, ZFYVE28, ZMYND15, ZNF267, ZNF276, ZNF30, ZNF33B, ZNF385B, ZNF438, ZNF488, ZNF503, ZNF589, ZNF655, ZNF672, ZNF692, ZNF704, ZNF804A, ZNF850, ZNFX1
